Gene lists read by software from the paper's tables and supplementary files (Rummagene). Names were converted to human gene symbols, whatever the organism studied; row order is not kept.

Genes (20): MELK TTK TOP2A ECT2 CENPF NUSAP1 PBK CDKN3 CDK1 CCNB2 PTTG1 CEP55 CKAP2L BUB1 PCLAF MAD2L1 PRIM1 NEK2 SMC2 CENPW
Column: ccid-17-2021.nxml-Table_2-MCC

Genes (20): CENPE CCNB2 CDKN3 CEP55 MCM10 CDK1 MELK KIF11 TTK BUB1 PBK MAD2L1 CENPF NUSAP1 TOP2A NDC80 DLGAP5 PCLAF NEK2 PTTG1
Column: ccid-17-2021.nxml-Table_2-MNC

Genes (20): DLGAP5 MAD2L1 CEP55 PCLAF BUB1 TOP2A PBK ANLN MELK CCNB2 CDK1 TTK NUSAP1 CENPE NDC80 PTTG1 KIF11 NEK2 CDKN3 CENPF
Column: ccid-17-2021.nxml-Table_2-Degree; ccid-17-2021.nxml-Table_2-EPC; ccid-17-2021.nxml-Table_2-Closeness

Genes (20): CENPF BUB1 NDC80 KIF11 MAD2L1 PBK CCNB2 MELK CEP55 CDKN3 ATAD2 TTK TOP2A ANLN DLGAP5 PTTG1 CENPE NEK2 CDK1 NUSAP1
Column: ccid-17-2021.nxml-Table_2-Radiality

Genes (14): NEK2 TOP2A CDK1 CENPF MAD2L1 BUB1 PBK CEP55 PTTG1 CCNB2 MELK TTK CDKN3 NUSAP1
Column: ccid-17-2021.nxml-Table_3-Gene_Symbol

Paper: PMC11386070
